Source: Rummagene, which extracts columns of genes from supplementary tables. Genes are given as human symbols even where the study used another organism, and not in the table's order.

Genes (15): DRD3, COMT, GABRB3, OPRM1, OPRK1, GABRA2, SLC6A4, SLC6A3, TPH2, HTR1B, DRD2, PENK, OPRD1, DRD4, PDYN
Column: v1.xml-Table_1-Gene

Genes (48): ITGB8, CTNNA2, PTPRM, GRM7, LARGE1, PRKG1, CSMD1, CNTN4, SGCZ, RYR3, ROR1, CDH13, ST6GALNAC3, SERPINA2, PDE4D, DAPK1, XKR4, ASTN2, NRXN1, CTNNA3, CAPN13, UST, DAB1, SLC24A4, GALNT18, CNTN6, TRIO, CNTN5, LRP1B, CAMK1D, ADGRB3, NRG1, CSMD2, GPR39, CHN2, ABCC4, DGKB, LINGO2, DSCAM, ANKS1B, CLSTN2, CNTNAP2, SERPINA1, SEMA3C, FHIT, AKAP13, SLC9A9, FGF14
Column: v1.xml-Table_2-Gene

Paper: PMC3797854
